Gene lists read by software from the paper's tables and supplementary files (Rummagene). Names were converted to human gene symbols, whatever the organism studied; row order is not kept.

Genes (9): CD19, HLA-A, HLA-B, HLA-C, MICA, MICB, ULBP1, ULBP2, ULBP3
Column: BLOOD_BLD-2025-029302-mmc1.pdf-2-Unnamed_0

Paper: PMC12824662
